Gene lists read by software from the paper's tables and supplementary files (Rummagene). Names were converted to human gene symbols, whatever the organism studied; row order is not kept.

Genes (20): A2M, APCS, APOC1, APOC2, APOC3, C3, CAMP, HPR, IL1RAP, INHBC, LBP, LPA, MCAM, MMP2, MRC1, PCSK9, PLTP, PPBP, PROZ, VCAM1
Column: fimmu-13-855513.nxml--Protein_Gene
Caption: were used for PRM targeted proteomics, and 22 proteins could be quantitatively identified ( **Table 2**)  Validation of biomarker candidates by PRM analysisHPRA2MC3IGHG2APOC1APOC2APOC3APCSMMP2LPAIGLC3LBPVCAM1PROZMRC1MCAMCAMPPLTPPCSK9PPBPINHBCIL1RAP

Genes (95): A2M, ADA2, ADIPOQ, ALDOB, ANKRD40, APCS, APOA1, APOA4, APOB, APOC1, APOC2, APOC3, APOC4, APOD, APOE, APOM, C1QTNF3, CAMP, CCDC148, CCDC180, CD5L, CD84, CENPQ, CGNL1, CHAD, CHI3L1, CILP, COL6A2, CSPG4, CST3, DCD, DICER1, DSC2, DSP, ERCC6L2, FAM199X, FGL1, GM2A, GSR, HLA-B, HPR, IGFBP6, IHH, ITGA2B, LBP, LCP1, LDHA, LDHB, LGALSL, LMAN1, LPA, LSP1, LTBP1, MAGED4, MALRD1, MCAM, MMP2, MRC1, NCK2, NLRP3, OAF, P3H2, PDLIM1, PDLIM7, PON1, PPIB, PROZ, PSMA1, PSMA3, PSMA6, PSMB7, PTPRQ, RNASE1, RSU1, SAA1, SAA4, SASH1, SELP, SERPING1, SLITRK2, SPIN1, SPINK5, SUMO4, SVEP1, SYNE1, TAGLN2, TIMP2, TPP1, TREML1, UGP2, VCAM1, VCAN, VCL, VSIG4, ZNF318
Column: DataSheet_1.docx-1-Gene_name
Caption: in the immunoassay. The characteristics of the patients are summarized in Table 1 and **Table S1**  Click here for additional data file

Paper: PMC9167934
